Paper: PMC4928787
Source: Rummagene, which extracts columns of genes from supplementary tables. Genes are given as human symbols even where the study used another organism, and not in the table's order.

Column: pone.0158561.s009.xlsx-S2Fig-Raw
Caption: Raw data of this study.(XLSX)  Click here for additional data file
Genes (10): ACKR2 ATP5PF C6 C7 CD80 CLIC1 F7 HMX1 MSH5 TWF1

Column: pone.0158561.s009.xlsx-S2Fig-Unnamed_5
Caption: Raw data of this study.(XLSX)  Click here for additional data file
Genes (7): BAG6 C2 C3 DIO3 F3 PLEKHM1 RLN2

Column: pone.0158561.s009.xlsx-S2Fig-Unnamed_10
Caption: Raw data of this study.(XLSX)  Click here for additional data file
Genes (7): ACKR2 ARHGEF15 C5 C6 F5 MAB21L3 TWF1

Column: pone.0158561.s009.xlsx-S2Fig-Unnamed_21
Caption: Raw data of this study.(XLSX)  Click here for additional data file
Genes (8): ACKR2 ARHGEF15 ATP5PF C5 C6 F5 MAB21L3 TWF1

Column: pone.0158561.s009.xlsx-S2Fig-Unnamed_26
Caption: Raw data of this study.(XLSX)  Click here for additional data file
Genes (7): C9 CENPX F8 F9 NDUFA2 SEMA4D UBA7
